Paper: PMC11495440
Source: Rummagene, which extracts columns of genes from supplementary tables. Genes are given as human symbols even where the study used another organism, and not in the table's order.

Column: APJCP-25-2585.nxml-Table_4-Host_Gene
Genes (6): CEP295, CHRNA7, NSD2, RPLP2, SNX5, ZBED3

Column: APJCP-25-2585.nxml-Table_5-Host_Gene
Genes (8): ATP6V0E1, HSPD1, PPAN, RAB30, RNF149, RPL23, RPL30, TAF1D
